Gene lists read by software from the paper's tables and supplementary files (Rummagene). Names were converted to human gene symbols, whatever the organism studied; row order is not kept.

Genes (60): TGFBR1, RPL4, ATP6V0E1, CD84, SLC11A1, SALL1, ATOX1, PFDN5, RPL8, ATF3, USE1, PLAUR, RPL32, SUSD3, SLC2A1, RPS21, SLC2A5, RPLP1, BCL2A1, SCAMP2, MAFF, HIF1A, RPS4X, PGK1, RPL13A, RPL3, RPS14, SPP1, RPL41, CD164, LDHA, RPS16, SLC16A3, RPS9, SELPLG, TREM2, RPL6, FAU, NRP1, GCNT2, RPL19, RPS11, ANKRD55, RPS3, FLT1, SSR4, ADSS1, RPS5, RPL7, RPS12, TLR2, RHOB, RPS18, OLFML3, RAMP1, ADAP2, MGAT4A, TMEM119, RPL18, GRN
Column: jop-166-e689.nxml-Table_3-Gene_name

Genes (19): ANO10, FZD4, DOCK3, CDH17, GPR173, TRAF5, FAM13B, NFKBID, SCUBE3, C1QTNF7, PLXDC2, LAMB1, EPHA5, MRPL48, FAM184B, ACCS, NCOA5, PFKFB1, DUSP4
Column: jop-166-e689.nxml-Table_4-Gene_name

Paper: PMC12236435
